Paper: PMC6924953
Gene lists read by software from the paper's tables and supplementary files (Rummagene). Names were converted to human gene symbols, whatever the organism studied; row order is not kept.

Column: v1.xml-Table_1-Gene
Genes (10): MME, MYO6, MYC, AZGP1, SLC25A6, NKX3-1, EZH2, GSTP1, AMACR, PTEN

Column: v1.xml-Table_2-Gene
Genes (44): MAPRE1, MEIS2, AMACR, HADHA, MYO6, ACOX2, MAP3K7, POLR2A, NFKB1, GAA, RPSA, RPS3A, GREM1, ZNF585B, LGALSL, EPC1, ODF2, RBM22, PYM1, NAB2, ZNF410, MAPK10, ATXN7, CLDN4, ST14, MME, CCK, PAIP2, SPRY1, SLC39A1, ACSS3, ZNF337, MYO1B, PIK3R1, ATP8A1, ITM2A, RNF141, SOX4, SLC25A6, CCDC93, TGOLN2, THUMPD1, CPS1, CKS1B

Column: v1.xml-Table_3-Gene
Genes (24): SLC25A6, CCK, ATXN7, SOX4, ACSS3, ODF2, MME, MAPK10, ITM2A, PAIP2, RPSA, ZNF337, CPS1, MAPRE1, MYO6, ANTXR2, ZNF410, ST14, MEIS2, LGALSL, HADHA, CCDC93, AMACR, CLDN4

Column: v1.xml-Table_4-Gene
Genes (11): CPS1, RHOB, SLC25A6, CKS1B, CLDN4, ANTXR2, AMACR, ACSS3, TMED10, ITM2A, MEIS2
